Gene lists read by software from the paper's tables and supplementary files (Rummagene). Names were converted to human gene symbols, whatever the organism studied; row order is not kept.

Genes (6): TREX1, BRCA2, POLE, CHUK, CFTR, KMT2D
Column: 41467_2024_54345_MOESM1_ESM.pdf-19-Gene

Genes (11): PAX5, GAPDH, CHUK, IRF4, GZMK, KLRG1, CCR6, GPR15, IKZF1, KLRB1, NR4A1
Column: 41467_2024_54345_MOESM1_ESM.pdf-25-Gene

Genes (646): MOB3A, UBE2L6, POLD3, NUP50, ZNF514, STK38L, EML6, TOB1, NAMPT, MBOAT7, ST8SIA4, CFAP45, STX11, PLSCR1, SLC22A17, SLC31A1, CMPK2, FAM53C, PKD1, IFITM2, UBN1, SDCBP, IFT172, PIEZO1, ARHGEF35, ATP6V0D1, DGKE, RNF122, SPRYD4, SLC4A3, S100A11, RRAGA, AKIRIN2, TLR1, CLEC2B, PLIN3, COP1, USP45, H3-3A, EGR2, SPATA2, COL4A4, XRN1, CTSL, BID, MARCKS, KDM6B, FLT4, IGFBP3, ARF4, PLXNA4, TNFRSF10C, CACNA1I, SH3GLB1, SCD, CXCR2, LY6E, TBCC, GPR18, ADGRG3, LPAR2, MMP25, SYNPO, FPR2, ZNF281, NOP10, ARL17A, PTAFR, SLC22A4, CLN5, SIPA1L1, PEG10, CAMKK1, GIMAP7, IFITM10, VPS37B, GZMK, ZFYVE9, GEN1, TMEM158, H1-2, MYADM, TP53I13, IFIT5, CNTNAP2, HMGCR, TCN2, PATL1, HK2, ACSL3, RFX2, RUNDC1, VDR, ESCO1, TBC1D1, SHFL, TRAFD1, SEMA6B, KBTBD7, N4BP1, FGFR1OP2, UBE2R2, PLEKHO2, SOWAHD, ALDOA, FKBPL, C5AR1, TNFRSF1A, VAMP5, SERPING1, GRAMD1A, COLQ, ZBTB18, MAP1LC3B, CANT1, CTLA4, SCO2, TGM2, APOL6, PHF13, IGLL5, TRANK1, B3GNT5, RIT1, LTA, UBAP1, TDP2, CD55, SRA1, RNF145, S100A6, ZNF532, DDIT3, OSGIN2, THBD, FADD, ZHX3, USP10, AK5, ZNF654, STK17A, BACE1, NBPF1, FRAT2, DUSP2, LMTK2, PHF23, VAPA, TAGAP, CHMP2A, CFAP20, TMEM60, PTK2, RSAD2, NLRP6, SLC9A8, SLU7, KLF7, FBN2, PML, CHIC2, PPP1R3B, CNIH4, TNNI2, FCAR, OSBPL2, LAMTOR3, TLE3, ZYX, ZNF486, P2RY13, PROK2, ADIPOR1, USP38, RCHY1, BIN3, MAP1LC3A, BAZ2B, DEDD2, CXCL16, IFNGR2, TOR1AIP2, GGPS1, KREMEN1, TUBA1A, DPH3, IFITM3, TRIM21, GPR15, NRBF2, IFRD1, REM2, MS4A1, MGAM, UBE2J1, NDEL1, IRAG1, EPSTI1, NBPF3, ZNF490, ZBTB16, GTPBP1, SELENOT, NIPSNAP3B, R3HDM4, NUP58, ATG3, ARRDC5, DNAJA1, BRI3, S100P, RABGEF1, MORC3, HAPSTR1, BIRC2, IRF7, RC3H1, HSBP1, RB1CC1, SEC62, TOX2, SLC44A2, SLC43A2, MID1IP1, ZNF766, CWC25, FCER1G, HECTD2, LGALS3BP, ING2, MEIS1, ITPRIP, CASS4, CEP170B, WBP4, CHMP2B, VPS4B, ADGRE1, MARCHF5, ZFP57, ABCA1, SMIM3, RAB33B, C2, HERC5, COL6A2, NOMO2, CSGALNACT1, GDE1, FHL3, LIMK2, CD82, ACSL1, SNX11, ARID4B, SNAI1, SH3RF3, UBE2B, SMCHD1, TXNL4B, BUD31, SLC15A3, KANTR, MMADHC, SHOC2, FAHD2B, VCPIP1, KIAA0232, TTI2, KRAS, CHMP1B, XKR8, TP53INP2, PPP2R5A, TOR1AIP1, DEDD, UPK3BL2, MATK, BPGM, PRUNE1, GNG5, TSG101, MTG1, PFKFB4, CFH, TRIT1, LHFPL2, C6orf47, ZNF776, MMP9, PARM1, ACTN1, SLAMF7, EPPK1, GBP1, SLC6A6, DENND5A, CELSR2, P4HTM, DNAJC3, BCL2A1, SASH1, ZNF267, PLK2, RBBP5, ZDHHC18, NIPAL2, YIPF5, PHC2, TFE3, CTSF, ZC3HAV1, CYSTM1, EIF1B, FCGBP, ZNF586, YIPF3, EGR1, RNF207, TXNDC17, RAB21, POMP, B9D2, GRINA, RBM47, AFTPH, DSE, TREM1, TMEM140, CDHR1, PIM1, UBE2D1, GAB2, CCR6, CYB5D1, ZNF831, KLF6, CALHM6, PPP4R2, CAPN12, PAPOLG, RSAD1, RASA4B, BASP1, B3GNT2, IL1RN, SPI1, WARS1, ANTKMT, NIBAN3, RNF24, B3GNT7, IFIT3, ADPRS, ZNF93, BATF2, WNT10A, NECTIN2, CLPB, LETM2, NR3C2, ZDHHC11B, AREG, PLCH2, VTA1, KIR3DL2, SEPHS2, SLC2A3, B4GALT5, SLC17A9, NBPF20, CD274, EPOR, SYN1, PPP1R15A, BLOC1S2, RP2, TMEM11, NAP1L2, TIMP2, FOSB, CCP110, CD63, SOS2, TRPC1, FFAR2, BCKDHB, PLEKHG1, TZMP1, RYBP, IFI30, JMJD6, ADAM22, FGFR1, FCGR1A, OAZ2, ATAD3A, JDP2, HSPA1B, TAP1, TRIM16, EIF3C, EIF2AK2, ASPHD2, RABL2A, IFNAR1, TLE4, PELI1, HSPA6, FAM8A1, XPO6, NFIL3, MTMR10, MARF1, ASAP1, BACH1, CCDC71L, C16orf54, TMEM127, LRIG1, MPZL3, FAM20A, COL4A3, AHNAK, NMI, BEST1, GPR84, PARP14, LRRC25, MYO1D, SLC25A29, LYN, POLB, KBTBD6, BRAP, ADAP2, KCTD21, PRKD2, PAIP2, LBR, NINJ1, CUL3, MTF1, HSPG2, IFI6, SERPINA1, BUD13, SOD2, SEMA6C, NEDD4L, PNRC1, ATP6V1E1, IGF2BP3, PLEKHG5, ZCCHC2, IER5, MX1, SBNO2, LTK, TENM1, KLRB1, IL27, PELO, ARCN1, APOBEC3A, LOC102724594, SBF2, IFIT2, GCNT2, ABCG1, JUN, LRRC4, EXOSC4, CIMAP1B, STX3, CEACAM3, RASA4, SKIL, MID2, TNFRSF13B, ZNF552, TUBB2A, PANX2, BCL3, UPP1, COL6A1, CIRSR, ZNF208, DRAM1, STARD9, ZBTB32, TIMP1, PJA2, SEPTIN8, ANKRD22, CSF1, DNAJC14, SAMD12, PLXNA1, ZNF574, ZNFX1, SESN2, RALGPS1, CAMK2N1, SERPINB2, ZNF217, NEU1, HSPA1A, IRF2BPL, RNF141, BANK1, HSPA5, IFI44L, MORN3, NR4A1, LRG1, TNFSF10, PDZD4, YPEL4, ISG15, EMP1, CAPZA2, IFIH1, DOCK4, CCDC136, KIF5C, DSC2, GOLGA6L9, ZNF230, RAB5A, PLCB1, PRDM11, PPP3R1, SLC9A1, CHIC1, MFAP1, BCL10, IFI44, TMEM115, MAPK13, SH3PXD2A, ARHGEF10L, PARP9, SECTM1, SEC14L1, GBP2, ACE, GDPD5, WIPF2, SUPT4H1, PIK3CG, TLR7, RARA, ADM, TSNARE1, PTTG1IP, AQP9, LMNB1, SARM1, SLC31A2, TUBB4B, MSR1, ROBO3, MAP3K21, ELL, METRN, VAPB, TLR8, SH2B2, RRAGC, TBL1X, RAB1A, BCL6, DDX11, CDC5L, RRAGD, GBP4, HLF, RAB11A, RIPK2, KCNA2, ELL2, STAT3, EIF5AL1, MOCS3, PCBP3, ADGRE5, CCR1, MARCHF7, FRAT1, TYROBP, PNPLA8, P3H3, PLEKHF2, SEMA4F, HDGFL3, SLC29A1, TOPORS, CPD, ETV7, ZNF410, EGLN1, OTUD1, TPD52, CPSF7, YPEL5, CNTNAP1, PTP4A1, IFIT1, SLC25A37, SPICE1, EIF3CL, TUT7, TAF7, FBXL16, MCL1, LAP3, OASL, WNT10B, DGAT2, GPR153, NCR3, PPFIA3, LITAF, JKAMP, CCDC28A, FAM177A1, CCDC78, PDLIM7, COPG2, RNF10, MS4A4E, GABARAP, JMJD1C, P2RY14, AVPI1, CSRNP1, TRIM2, CTSD, CLEC10A, KLRG1, FLT1, GABARAPL1, SERINC1, JCHAIN, ZNF107
Column: 41467_2024_54345_MOESM3_ESM.xlsx-DEG_list-Gene

Paper: PMC11569180
